Source: Rummagene, which extracts columns of genes from supplementary tables. Genes are given as human symbols even where the study used another organism, and not in the table's order.

Genes (784): COTL1 MZB1 STAB1 AKAP12 COXFA4L2 PRRX1 TGFB1I1 CTSD TP53I11 MXRA8 TPX2 KRT8 TYMP OCIAD2 EGFLAM CLDN7 MCM3 H1-4 COL7A1 CSRP2 GAS1 OAS1 FAM81B KRT7 MAD2L1 TPD52L1 MMP14 LSR CTSZ LILRB1 MMP1 GATM FCGR2A CXCL12 NPR1 PARD6B LCP1 ABCA1 NPNT PRELP WARS1 RARRES2 CD38 DDR1 CALD1 PRKCI COL5A3 CLGN FHL2 MSMO1 CCNE1 CTSH TCEA3 HMCN1 CD40 LTBP1 JUP ARHGAP18 RIGI ISLR FERMT3 ESAM PTGS1 SDC2 GPX3 HOPX LTBP2 FHL1 DERL3 C3 IFI30 MAL2 BASP1 CFH HPGD CTHRC1 COL15A1 TSC22D3 PNP ACP5 CNN3 ALOX5 CCND1 SPON1 IRAG1 CDH13 KRT86 PLXDC2 RAB31 GLUL POSTN ITGA1 IDO1 MYO1B PODXL ISG20 TESC TUBA1B CAV1 STAT1 FOLR2 DNAJB1 S100A1 CDH1 KLK8 CA2 NR4A1 PDGFRB THY1 H2BC9 PRAME KLK11 SFRP1 TWIST1 NIBAN1 IGFBP7 FSTL1 MFAP4 CD4 ALOX5AP TUBA1A EPS8L1 SLC44A4 MPP1 BACE2 KYNU PSAP STC2 CSPG4 CD93 ARHGAP29 NR2F2 DCN VASN FBLN5 MYH11 MDK GPM6B PLVAP NT5E CPE CLIC3 MMP9 ST14 AK4 ADIRF CYBB PRSS8 TGM2 MYLK MKI67 VCAM1 STEAP1 MX2 UACA S100A16 PLTP MMP7 CDA WNT7A LRRC25 ASS1 PALMD SPARCL1 TNC RHOB IFI44L SERPINH1 HCK TPM2 UPP1 FCGR1A VCAN ICAM1 ITGA3 C5AR1 CLEC3B HLA-DRA UPK3B STC1 ITGB2 RNASET2 MYL9 TK1 TMPRSS4 FCGR2C ALDH1A1 ITM2C CRABP2 SAMHD1 DYSF CD82 MCM2 CD3E MT2A IFIT3 DAB2 TPM1 LAMA4 COL16A1 SPOCK2 SULF1 MMP2 AIF1 S100A12 COXFA4L3 PLOD2 FKBP11 SAA1 CRIP2 KRTCAP3 PHGDH CD14 SRPX AHNAK2 TINAGL1 LXN LAMC2 CETP EYA2 MLF1 CAPS UBE2C ASF1B DPYSL3 GPRC5C PCOLCE TGFBI PDGFRA GGT5 COL5A1 EFNB2 KLK7 CLDN3 SLIT3 CRISPLD2 MNDA SRPX2 PHLDB2 SQLE TPPP3 COL6A2 THBS1 F13A1 S100A4 COL5A2 TXNDC5 HLA-DPA1 MUC1 PRKG1 FN1 LRP1 VWF LOXL1 VIM LSP1 CFD DNAAF1 S100A8 CD47 TNFSF13 C12orf75 H4C3 AEBP1 IL18 EFHD1 MUC16 NRP1 EPCAM FPR1 ADAM15 APOD HMGN2 NCF1 IFIT1 COL12A1 GBP4 PERP S100A6 FKBP10 HSPA6 PKIB FRZB LYZ HLA-DRB1 OLFML3 LMCD1 HSPA2 H2BC12 EDIL3 SIGLEC1 MYH14 NDRG1 CENPF PLXND1 S100A9 MOXD1 SPA17 PTP4A3 DMKN DYNC2I2 NOSTRIN ADAMTS1 IFIH1 CNN1 PLA2G7 RETN SPARC KIFC1 MMP19 PRSS23 FLT1 CYGB MSLN ANXA3 CTSS IFITM1 PAX8 THSD4 WNT5A NCF4 PTPRC GLRX CD68 LAMA5 MGP MATN2 PLIN2 LCN2 HK2 DNAJB13 PDLIM3 CKS1B FOLH1 SMC4 ITIH5 CTSK MFAP5 TIMP1 S100B HLA-DMA AQP5 SYNPO2 SDC4 C1QB NFIB IFI27 CSF1 ELF3 FOS EMP3 PYCARD TBXAS1 FCGR2B GRB7 H2AC6 SERPINI1 EPS8 SERPINA1 EMILIN1 HLA-DPB1 ENG TUBB COL4A2 NNMT FILIP1L HTRA1 FBLN1 RARRES1 LAMB1 EZR IGFBP3 NHERF2 TMEM231 CD200 PTGDS S100A2 CNTN1 MEST MT1H COL6A1 LIPA CD84 C1R SERPING1 BGN PEG10 SFRP4 ISG15 LRG1 ITGA11 STXBP6 RSAD2 SOD3 PLEK2 LOXL2 FCGRT LILRB4 COL18A1 S100A13 MMP11 LOX C19orf33 C1QA FOLR1 FNDC1 COPZ2 HMGB3 CAPG ITGBL1 LCK APOE RCN3 CDH5 GNG11 CDH11 SEMA3B DKK3 FBN1 COL6A3 GYPC PDGFRL H4C8 NOTCH3 ACTG2 EFEMP1 PTN ADAMDEC1 ELN S100A14 PLEKHO1 CD44 NPL GUCY1A2 TUBA4A ABI3 HLA-DQA1 IFT172 RNASE1 SPON2 PDLIM1 SCIN LSAMP MSR1 C11orf96 EGFL7 NCAPD2 C1QC AGRN LBH DHRS3 HLA-DMB COLEC12 ANPEP NTM EFEMP2 WAS STMN1 CALCRL ACE CXADR CD163 CKAP4 H2AC25 PLAU MT1F GIMAP4 CCNB1 VAMP5 COL1A2 CTSL LILRB2 CTSB CD9 MMRN2 ICAM2 DCDC2 NID2 OASL BAG3 LAMC1 LIMD2 CD300A RBP7 MAP1A TIMP2 IFIT2 ACTA2 SRGN CTSC COL3A1 B2M CST3 FTL SLPI SVIL FBLN2 RGCC C1S GRN CLU PDLIM4 TOP2A PSAT1 PDZK1IP1 MNS1 GJA1 MARCO SOX17 RAC2 ANTXR1 RAB11FIP1 ASPN ANO1 CKS2 CDKN1C WFDC2 GPC3 PXDN HSPG2 ITGA6 SELENBP1 CD36 TNFRSF1B APOA1 EVL PECAM1 ANGPTL2 BCAM LAMC3 HBB FMOD GPNMB H1-3 MGLL CDC20 SPINT2 CDH2 APOL1 SLC16A3 BCAT1 AP1M2 PCSK5 HMGA1 DAPL1 SLC2A3 NCKAP1L IL4I1 NQO1 NCF2 TAGLN HMOX1 HCLS1 RGS3 CEP55 SYTL2 C3AR1 H2AX CYP4B1 SPINT1 ANXA1 KLK6 PALLD LAMB3 CHN1 STEAP4 CXCL10 NEXN TFPI2 FILIP1 ITGA4 MT1X EPB41L3 LAIR1 SOD2 CHL1 FBXO2 SULF2 PPP1R1B CPVL CPXM2 FOLR3 ANKRD22 AKAP19 RSPH1 MCM7 MX1 KLK10 APBB1IP PDE1A CD248 DSP H2AZ1 WT1 TUBA1C H2AC11 KRT17 KRT18 DHCR24 ANP32E FCN3 INHBA TLR2 SPP1 TMT1B GCHFR KRT23 ARHGDIB CEBPD CHI3L1 MFGE8 IL1RN HSPA1B SERPINE2 HMGB2 PRSS2 GZMA MT1E TCF4 ABLIM1 FCN1 TYMS CD74 AQP1 PPP1R14A SPRY4 PODN FLNB APOC1 SLC34A2 PLEK A2M SPTBN1 MAP1B RBP1 ECT2 FABP5 AIF1L ENPP2 H1-2 ALDOA ITGAX LGMN SDS FGL2 CDKN2A ITGB8 SDC1 SDF2L1 PLAT MME ITGA5 CPXM1 PLS3 THBS2 NRP2 PLAUR GFPT2 FAP GIMAP7 CERCAM TXNIP TFPI SLC26A2 CLDN4 LRRC32 PREX2 ARL4C FBP1 CYP27A1 IGFBP2 H1-0 SLC2A1 HLA-DQB1 KRT19 UBE2S KLK5 FCER1G MXRA5 HTRA3 CFB CPM EIF4EBP1 CSTA CLDN10 TEKT2 TIPE2 SERPINF1 GAS6 CXCR4 HP C1QTNF5 LMNB1 GPSM3 NR2F1 OLFML2A FBLIM1 HLA-DRB5 ASRGL1 CRYAB MRC1 HSPA1A COL8A1 VSIG4 SFN FCGR3A CD48 MECOM THSD7A GBP5 PPIC MFAP2 CGN SAMSN1 NES ENPEP ITGA8 CD34 AGR2 LGALS2 NID1 LGALS1 RNASE2 CP RAD21 COL14A1 GMFG FMNL2 CHIT1 TMEM119 CCDC80 TNFAIP2 CDCA3 UCHL1 SLC37A2 PTPRF CORO1A SNCG GGH FSCN1 FGR S100A10 EHD2 SERPINE1 IGFBP5 MARCKS CKB ITGA2 TSC22D1 TUBB4B CDCA8 INSR MCM4 UBE2T VTCN1 LCP2 KRT81 RRM2 EPPK1 SCGB2A1 LMOD1 ECM1 MS4A6A P4HA2 DNALI1 CDK1 CLDN6 NPTX2 LAMP3 HSPA5 COL1A1 KPNA2 CILP COL4A1 GBP1 EPHA2 HLA-B ADAM8 TIMP3 ALPL IGFBP4 SMOC2 VWA1 SIGLEC9
Column: 41416_2024_2894_MOESM11_ESM.xlsx-S4A_OC_cluster_gene_features-gene

Genes (796): PDLIM4 CDA ITGA2 PLXDC2 S100A6 MMP19 FBLN5 GPC3 SLCO2A1 SLC2A3 COL5A1 ESAM ALPL RARRES2 CTHRC1 CPXM2 RAC2 KLK8 NNMT LAIR1 CDK1 NCF1 CD84 PLEKHO1 CD163 TUBA1C GAS6 FMNL2 LCN2 FILIP1L UACA CLDN16 GIMAP4 GAS1 SQLE MMP11 MOXD1 EFHD1 ERBB3 EPCAM CSF1R LOXL2 CD3G SPP1 C5AR1 SCGB2A1 MGAT4A WFDC2 FKBP10 FBP1 NID2 CLDN10 CAV1 RIGI NID1 MGLL NEDD9 EIF4EBP1 MCM2 GPNMB PRF1 SOD2 TNFSF13 AIF1L CD34 C1QC FMOD JAG1 ANGPTL2 BCL3 SPOCK2 TINAGL1 LAPTM4B POSTN FCGR2A EFEMP2 TGFB1I1 PRSS8 WT1 CETP CD36 DAB2 TNC HPGD PALMD CDH1 CAPG EHD2 CORO1A CSTA SULF2 CD9 PSAP TUBB4B ITGA4 CXCL12 COL16A1 GLIPR1 ISLR LMOD1 FOLR1 TMEM176B TPPP3 TMT1B RASSF4 UNC5B SAMHD1 TSPAN13 IL1RN IFIT1 SIGLEC1 ASPN CYP4B1 UBE2S LOX S100A13 CD93 CTSZ MMP9 SLC44A4 SFN SDC4 CYGB GPM6B PPP1R1B CD14 SERPINA1 IDO1 FN1 EMILIN1 MME APOD COPZ2 CFD PDGFD NIBAN1 SLPI HMGB3 KRT8 VTCN1 ITGB8 VSIG4 IFI44L SERPINE2 UBE2T SPTBN1 ITGA5 ESR1 HCLS1 VASN COL18A1 SCGB1D2 FHL2 KCNMA1 CD38 GREM1 ELF3 LSAMP JUN SELENBP1 KIF22 HSPG2 IL1R1 GZMK S100A4 CTSB CKS2 LRRC25 MZB1 TSC22D1 KRT86 LAMC1 CDKN2A BGN SLIT3 TPM1 HSPA2 COL14A1 AKAP12 RHOB ZEB2 TGFBI FBLN2 FLNB MYH11 S100B FAP PLAT AEBP1 DHRS3 VAMP5 C1S CLEC3B RAB11FIP1 CHN1 LCK ADAMTS12 KRT23 NR2F2 ASF1B WAS HBB LCP1 SDC1 IFT22 CD300A MUC16 ANTXR1 ASRGL1 CKS1B CFH PDLIM1 CNN3 RAD21 S100A10 PLXND1 LYZ VWF LOXL1 DNAJB13 CA2 FRZB EFEMP1 CPVL AGR2 COL5A3 COLEC12 SCIN PNP ECT2 H1-3 S100A16 FGR TNFAIP3 CSRP2 UPP1 CD40 ITGB2 LMCD1 LRG1 C11orf96 CST3 COL1A1 COTL1 NEXN LBH LRP1 EFNB2 STAT1 HK2 DERL3 PPP1R14A MFGE8 ITGA3 SERPINI1 DCN MAP1A NDRG1 ACP5 AP1M2 CD74 OLFML2B MSR1 S100A8 TUBB CTSD C1QA TXNDC5 APBB1IP CCDC80 EPS8L1 APOC1 CDH5 UBE2C IL4I1 TSC22D3 MARCKS DCDC2 OAS1 SERPINH1 PTGS1 APOL1 S100A2 CDH13 CLDN3 IGFBP4 MYL9 BMP7 MECOM COL7A1 FSTL1 GPSM3 EVL CSF1 LAMC3 TCEA3 GGT5 FCGR2B GLUL ITGA6 PERP SOX17 PRKG1 RCN3 SPINT1 GFPT2 KLK6 ACTA2 BASP1 ADIRF RARRES1 CDCA8 ECM1 LGMN EYA2 TK1 LTBP1 MFAP2 MATN2 NPNT PRKCI CNTN1 SPARCL1 GCHFR ACTG2 ABLIM1 PARD6B MT1E FBLN1 TUBA1B GZMA PXDN CTSH KLK11 IL18 LYPD1 GZMH CDCA3 C1QTNF5 PLAAT3 SLC34A2 MFAP5 SMC4 AFAP1L1 COL10A1 CDC20 ENPP2 GNG11 IGFBP2 FKBP11 CLDN6 LTBP2 FCN1 SAMSN1 HMGA1 AIF1 CGN SH2D1A SLC16A3 CD200 SEMA3B C3 CD3E CLEC5A COL1A2 CRIP2 THSD4 NPL ANP32E PDE1A C1R CP ABI3 SRPX SRPX2 TIMP3 TNFAIP2 ARHGAP18 PEG10 H1-4 ITGBL1 TPX2 HSPA1B HMGB2 SFRP1 RAB42 RNASE1 CD82 CRISPLD2 AURKA FOLR2 STC2 ADAMTS1 ERBB4 SLC26A2 CTSL LIMD2 NHERF2 KLK7 KRTCAP3 PHGDH SPI1 COL6A2 PTPRF PTGDS PLAUR KRT7 INHBA A2M PDLIM3 ADAP2 DAPL1 KRT18 SPA17 AQP1 NPR1 MAD2L1 KIF20B FPR1 HOPX P4HA2 SERPINE1 CD47 CPE CXCL16 B2M THBS2 VCAM1 CFB AHNAK2 GMNN CCNB2 C1QB LAMC2 AQP5 PDGFRL HTRA1 TPM2 BCAT1 AKAP19 CSPG4 IFIT2 MCM7 LILRB1 CALD1 FOLH1 SPON2 HEG1 CTSK FCER1G MXRA5 CPXM1 DNALI1 CXADR CHL1 PDGFRA IFIT3 RNASE2 FABP5 H1-2 SVIL PRELP EDIL3 PTP4A3 EPSTI1 IFIH1 PLEK2 CRYAB SCNN1A SLC7A7 CLDN4 S100A14 SNCG ANPEP SFRP4 CTSS MSLN LXN EFNA1 GIMAP7 RBP1 STEAP4 WARS1 SPARC FERMT3 ACE VCAN FAT1 GPRC5C PLOD2 DSP MYH14 RRM2 PECAM1 CNN1 TYMP RBP7 PSAT1 MFAP4 LAMB1 SERPINF1 CENPK FCN3 KIFC1 ALOX5 NCF4 SUGCT FHL1 MT2A HMGN2 SPRY1 CD53 TMPRSS4 THSD7A SMOC2 MX1 CDH2 CDCA5 HCK MLF1 ELN CXCL10 TUBA4A LHFPL2 HAMP MMP14 FBLIM1 RETN CD2 STMN1 HPN NCKAP1L FBXO2 ICAM1 IFT172 CKAP4 HTRA3 C19orf33 DMKN TMEM231 S100A1 APOE ITM2C NCAPD2 ENG TIPE2 CILP MMP1 CPM EPHA2 ITGAX GRN GATM HECW2 PPP1R16A TPD52L1 CYP27A1 PRAME KRT17 GMFG H2AX ST14 PLXDC1 FRMD6 ARHGAP29 RSAD2 PLS3 FNDC1 PAMR1 CXCR4 WNT5A MGP LDB2 LSP1 LSR DNAJB1 MPP1 SDS LAMA4 BIRC5 COXFA4L3 UPK3B TOP2A GBP4 DYSF ARL4C PLEK CD4 COL6A3 MDK ALDH1A1 NRP1 PODXL PRSS23 KRT19 VWA1 TLR2 PALLD KLK10 COL3A1 PTPRC PPIC PDGFRB S100A9 CTSC FCGR1A SAA1 PODN INSR FTL ADAM15 ANXA1 IFITM1 GLRX OASL GJA1 CD48 SOD3 CENPF PCOLCE KYNU NFKBIA SPINT2 COL5A2 CDH11 SELL OCIAD2 HP GUCY1A2 PREX2 PAX8 CEP55 SULF1 LAMP5 ANXA3 CD248 CYBB ZWINT MT1F COL4A1 SPON1 ITGA11 SDC2 C12orf75 PHLDB2 MXRA8 STXBP6 TNFSF10 SYNPO2 GYPC GLT8D2 ENPEP LRRC32 CAPS BCAM EPPK1 MRC1 DDR1 CLGN STAB1 GAL3ST4 TXNIP MNDA CCNE1 CCNB1 TAGLN ARHGDIB COL8A1 RAB31 TMEM119 PLIN2 PRRX1 CLIC3 GBP5 LILRB2 LAMB3 ANKRD22 COL15A1 MMP23B CD68 RNASE6 TGM2 FCGRT VIM MKI67 LGR5 NQO1 FSCN1 NCF2 FAM20A MYLK TIMP2 ALOX5AP ICAM2 MEF2C PTN PLTP RNASET2 IGFBP3 COXFA4L2 NT5E PLVAP JUP SLC2A1 RGCC NRP2 NES MMRN2 H1-0 MYO1B EPS8 TIMP1 UCHL1 APOA1 AGRN NFIB COL6A1 F13A1 FILIP1 HSPA5 HSPA6 IRAG1 ISG15 GBP1 COL4A2 IFI30 MMP7 NOTCH3 SDF2L1 OLFML3 TBXAS1 CHI3L1 ASS1 COL12A1 CLDN7 LCP2 MAP1B TP53I11 ABCA1 FGL2 SERPING1 LGALS1 MT1X S100A12 DPYSL3 MCM3 CAV2 EZR CERCAM ANO1 TCF4 MMP2 THBS1 ID4 MT1M MCM4 ALDOA PYCARD RNF130 GPX3 IRF4 LMNB1 FBN1 CRABP2 TDO2 KPNA2 MEST ITGA1 CKB IGFBP7 LIPA BAG3 GRB7 CXCL14 SLCO2B1 DHCR24 IGFBP5 PLAU CD44 CALCRL GNLY GGH MUC1 EPB41L3 MT1H EGFL7 WNT7A CHIT1 TYMS HMCN1 THY1 HMOX1 MX2 ITIH5 ISG20 LAMA5
Column: 41416_2024_2894_MOESM11_ESM.xlsx-S4B_CPTAC_cluster_gene_features-gene

Genes (739): AK4 CD84 DDR1 IGFBP5 SRPX2 IFIT1 TUBA4A BIRC5 FMNL2 S100A9 CLDN3 TGFB1I1 FSCN1 NCAPD2 MT1H ITIH5 ISG15 ALOX5 CD40 ANP32E PLS3 CAV1 MYH11 LRG1 KRT18 TYROBP CYBB MAP1A NCKAP1L PRELP C1QB KLK11 IGFBP3 RBP1 FCGR2A COL18A1 LSP1 KYNU CILP LILRB2 S100A12 FOLR2 LSR GPSM3 TBX2 ADGRE2 HP GYPC CTSC CRIP2 THBS2 CGN NPR1 CD36 HERPUD1 PRKG1 ANPEP ARHGDIB CD8A ALOX5AP GCHFR FBN1 PALLD FERMT3 IL18 HSPA1A MOXD1 CDKN1C GGH TAGLN SPARCL1 ELN APOC1 CHL1 SLC26A2 SELENBP1 PTPRC GUCY1B1 IGFBP4 KLK7 LAIR1 EPS8 PLAUR CHIT1 SVIL CFH OCIAD2 LRRC25 KRT19 SRPX LCN2 NES CDH1 MFAP2 NECTIN4 CSTA SQLE DNAJB1 GBP4 FILIP1 HAVCR2 FHL2 SCIN SULF2 HLA-DRB5 ISLR COL15A1 THSD7A LAMC2 NRP1 A2M RGCC HMCN1 MXRA5 TXNDC5 RNASET2 MYH14 FLNB CNN3 AURKA POSTN CTSZ FN1 C1QC LCP1 GPX3 P3H2 FBLN1 GIMAP7 OLFML3 SAA1 CDCA3 TIMP1 TP53I11 NFKBIA ACP5 DNAJB13 ITGA2 SLPI TUBB4B OAS1 CFD NOSTRIN CXCL16 ACE SDF2L1 COTL1 S100A14 TYMP ITGBL1 APOD CALD1 S100A10 NR2F2 DHRS3 CNTN1 MECOM MX2 MYO1B MXRA8 S100A16 TBXAS1 LMCD1 TNFAIP2 CST3 IL1RN CDCA8 JPT1 KRT7 OLFML2A TMEM231 NRP2 TUBA1A MNDA ITGB8 AGRN CSF1R TSPAN1 HMGN2 HSPG2 JCAD WARS1 COL6A2 LMOD1 DCDC2 SDC1 JUP COL14A1 AIF1L PYCARD VEGFA PRSS8 PNP CTSH IRF4 ITGA5 ST14 CD47 LOXL2 FSTL1 FBLIM1 BAG3 LILRB4 CD300A IGFBP7 PAMR1 RAD21 ZEB1 SERPING1 EPSTI1 LOXL1 LXN FYB1 MDK SOD3 ASF1B CNN1 MMP14 MCM7 COL1A1 CD38 SPARC CEBPD ECM1 KLK5 VIM HOPX EFHD1 HEG1 RRM2 MME SAMHD1 LRP1 CTSK BASP1 SOD2 GLI3 PLIN2 ASPN INSR LTBP2 COL5A3 CD34 MMRN2 DPYSL3 FKBP11 RAB31 NPNT UNC5B AQP1 CCND1 CD48 CDH2 PPP1R14A TNC TNFRSF12A PLVAP HCK CDC42EP5 NFIB C3 FBP1 KRT23 SLC34A2 FAT1 WNT5A S100A13 CD248 ANXA3 MMP9 MT1F IFIT2 H1-0 ANGPT2 EFNB2 PDGFRB CDCA5 SYNPO2 BGN MCM4 TUBA1C HSPA2 CPM KRT17 LILRB1 PDLIM1 HLA-DRA TSC22D3 PXDN MKI67 CD2 CPE FGL2 S100A6 CD14 FCGR1A S100A4 APOE S100A1 HMGA1 CCNE1 HCLS1 CKAP4 CAVIN1 GRN GNG11 IFIH1 ABCA1 SMC4 AMOTL2 CKS1B AFAP1L1 VCAN ERBB4 CAPS SNCG APOL1 FCGR3A BCL3 RCN3 WAS CD163 ANTXR1 CPXM2 CKS2 CDK1 CETP COL1A2 MMP2 CPXM1 THBS1 KLK6 HPGD NCF4 SERPINF1 GIMAP4 VWA1 IFI44L EZR FHL1 CTSD ZWINT DYSF CHI3L1 FCN3 HMGB3 VTCN1 PI3 ADGRG1 GLIPR1 CDKN1A SULF1 FILIP1L ICAM2 MRC1 ECT2 CENPF RARRES2 NID2 ARHGAP18 EHD2 FLT1 H1-4 GAS6 FCGRT MFGE8 IRAG1 NCF2 MAD2L1 TOP2A LBH ITGB2 GPNMB PRKCI CEP55 FCER1G PRSS23 FBLN2 HLA-DPB1 RNASE1 LAMB3 EMILIN1 NT5E TGFBI ACTG2 CA2 KRT81 MARCKS TIMP3 PLEK COL6A1 MATN2 ABLIM1 RAC2 JCHAIN MFAP5 HLA-DQA1 COXFA4L3 TPPP3 SERPINE2 PDZK1IP1 CFB NQO1 CLEC3B NDRG1 CD93 SLC16A3 RND3 S100A8 TIMP2 CD9 MGLL PCSK5 MUC16 TPM1 PTGS1 ID4 HK2 SPTBN1 TINAGL1 SELL LSAMP BCAT1 NPL MAP1B UPP1 HLA-DMB EPCAM PEG10 SEMA3B SFRP4 CD74 PARD6B SLC2A1 SPON1 EPS8L1 COL7A1 CDH13 COL3A1 CDC20 HLA-DRB1 APOA1 PTPRF MYL9 MEST LAMA5 CAVIN2 EFEMP1 CYP27A1 CPVL GREM1 AGR2 DAPL1 DHCR24 IFT22 GBP5 CERCAM GAL3ST4 VCAM1 PHLDB2 UBE2C ABI3 SOX17 PSAT1 PTN MUC1 KIFC1 LIMD2 PTGDS RIGI TMPRSS4 CCNB1 IFIT3 CAPG COLEC12 FOLR1 GGT5 PDGFRL NCF1 RBP7 STAB1 RAB11FIP1 NOTCH3 CYGB HTRA1 HLA-DQB1 CSF1 CLU SPINT1 CD5 ELF3 MX1 ITM2C KRT8 IGFBP2 SLIT3 COL8A1 ITGA4 UCHL1 CD72 C1R CDKN2A CTSS WFDC2 MPP1 LTBP1 CD200 CDA TMEM119 TGM2 EPB41L3 SPP1 COL5A2 ENG ASS1 ITGA1 PODN AHNAK2 KIF22 APBB1IP MZB1 COPZ2 CORO1A TSC22D1 COL6A3 COL16A1 UBE2T ASRGL1 ITGA6 RHOB IFT172 CXCL10 C1S EPPK1 EPHA2 FNDC1 COL12A1 PDLIM4 MSR1 UACA HBB FCGR2C RETN TMT1B SEMA3G TUBB GPRC5C DSP TK1 MCM3 THY1 MFAP4 IFITM1 GLRX C1QA ALPL SFRP1 COL5A1 GBP1 TPX2 PAX8 GLUL PPP1R16A SFN AEBP1 CRABP2 PPIC CD4 OASL AOAH UBE2S CSRP2 IL4I1 FABP5 HLA-DMA MMP11 EIF4EBP1 THSD4 EFEMP2 KLK10 NIBAN1 MGP DAB2 KPNA2 PLXDC2 PHGDH RSPH1 TPM2 H2AX NUPR1 LCP2 ISG20 PLOD2 ARHGAP29 ANGPTL2 BNIP3 FAP BCAM ALDOA MCM2 VSIG4 LAMC1 ADAMTS2 AKAP12 LAMB1 SPRY1 SERPINH1 S100A2 NHERF2 PLTP STC2 PCOLCE EVL TPD52L1 ANXA1 MMP7 COL4A1 ITGA3 STAT1 LOX TNFAIP3 FCN1 LMNB1 CDH11 LYZ PRRX1 ADAMTS1 TLR2 SERPINA1 MARCO PSAP PDLIM3 CDH5 TCEA3 SPOCK2 GPM6B SPINT2 HLA-DPA1 CLGN GFPT2 AP1M2 CKB MT1E MT2A LIPA PLXND1 EFNA1 UPK3B ID1 HMOX1 TXNIP CRYAB PALMD PECAM1 PODXL SIGLEC1 CTSL FTL FRZB CLDN6 FBLN5 RARRES1 HLA-B KRTCAP3 CAV2 NNMT IFI30 CTSB JUN ITGAX CCDC80 PLEKHO1 FMOD SPRY4 ESAM VWF FKBP10 WT1 ADAMTS9 CRISPLD2 DCN NEXN CTHRC1 HMGB2 ADIRF AKAP19 COL4A2 CD44 GJA1 LRRC32 KLK8 C19orf33 SELENOP STXBP6 HTRA3 CRIM1 MSLN TYMS LGMN PLAU MYLK HSPA5 STMN1 LGALS1 C11orf96 GMFG SAMSN1 PPP1R1B SDC4 SELENOM PLPP3 GRB7 LAMA4 NDN IDO1 IGFBP6 ERBB3 NID1 B2M ADAM15 SMOC2 F13A1 GATM ITGA11 PLAT CP AIF1 DNALI1 ENPP2 ICAM1 SDS FBXO2 CSPG4 VAMP5 ALDH1A1 CLIC3 P4HA2 VASN CXADR
Column: 41416_2024_2894_MOESM11_ESM.xlsx-S4C_2023_OC_Cell_gene_features-gene

Genes (573): SPON1 TESC LAMA5 TNFSF13B NFKBIZ IL1R1 NCAPG CCL3 VCAM1 KIF4A MT1E NCAPD2 FOS DUSP1 SOCS1 SLC2A3 LAT2 SGO1 CKLF TNFAIP3 KIF20A ANKRD22 KRT81 CKAP2 PBK CDKN3 NR5A2 H2BC18 IL4I1 CTSW NDC80 IL7R CD70 CD8A SPAG5 GPR65 GPR25 H2AX CYBB STMN1 CLSPN SPC25 SPARCL1 RGCC HMGN2 ANP32E LYPD1 IFIT1 SAT1 TIMP1 BIRC3 CCNB1 CD28 CENPW IL32 TNFRSF1B LCK UHRF1 CENPK MMP11 FKBP11 ABI3 CLDN3 CTSC COL6A1 CPM HEG1 KIF22 KIF15 CDKN1A HCST CXCR3 GADD45G IFITM1 LAIR1 PRC1 CD200 PMAIP1 S100A8 TSHZ2 SIT1 DUSP21 CD7 DUSP2 HSPA1A CENPM NEDD9 FEN1 CDC6 ZFP36 SPI1 FOSB RPL39L NRGN MCM6 PHF19 PRDM11 LGALS1 CENPA HLA-DMA MS4A6A LAG3 FXYD5 E2F1 GIMAP4 MXD3 AP1M2 GZMM PTP4A3 CENPN PCNA CST7 HOPX TYROBP MAFB CCL2 TNFRSF9 LAPTM5 VEGFA CDCA3 SH2D1B PLK1 CDCA8 ITGA4 TNFRSF13B XCL2 OAS1 IFIT3 MKI67 MCM3 TNFRSF18 KIF18B CD37 HLA-DPB1 MATK AQP3 SPOCK2 MND1 NCF4 EMP3 GPSM3 CXCL10 RNASEH2A PRF1 MAD2L1 OSM PLAC8 C12orf75 GINS2 BATF HELLS ID2 SGO2 GPR183 ID3 SPARC LBH CDKN2A HLA-DPA1 CD2 CD44 H2AC8 JCHAIN TYMP CCR1 SLAMF7 H2BC9 H2AC16 CCNB2 AURKA NUSAP1 NCR3 CD3G RHOB SPTBN1 KIFC1 BGLAP NFKBIA CCNA2 SMC4 H2BC11 NPW SLC16A3 CD3D EGR2 S1PR1 ISG15 CDT1 NUF2 CKS1B CDCA2 BCAM FBXO5 CCL3L1 H1-3 TNFSF14 SDF2L1 NR4A1 H2AZ1 JAML FCGR3A SOX4 KIF14 CD14 RASD1 PSRC1 HLA-DRA CST3 H3C2 CTSD WARS1 CEBPD LILRB4 SRGN AOAH CD53 BMP7 SNCG SAMHD1 FERMT3 TUBB4B ITGAV ZEB2 CXCR4 GAS6 RNASET2 AEBP1 SELENOP FOLR1 TACC3 KRT8 FBP1 ALDOA CCDC34 ZBED2 IFI6 KLF2 SPC24 HMGB3 PHLDA2 SELL JPT1 OASL LSP1 CD9 PI3 B2M CXCR6 LCP2 ISG20 GZMK MCM4 CCL4L2 EVL SERPINA1 CRTAM RAD51AP1 ZNF683 FOXP3 INCENP ANXA11 PRSS23 UBE2T WFDC2 TOP2A DUSP5 TGFBI PKMYT1 IGFBP2 RAD54L S100A10 CTSZ MDK IFIH1 KLRD1 LDB2 RGS2 RAB11FIP1 LTB MYC PLIN2 H3C10 CRIM1 CTXN1 ATAD2 TROAP ITGA1 PNP SPINT1 EBI3 EGR1 S100A4 EZR DLGAP5 CD22 ANLN H2AC11 DDIT4 H2AC4 MZB1 TNFSF4 NMB CDKN2C TYMS LMNB1 PTTG1 BCL2A1 TK1 PDLIM1 VIM DPP4 APOA1 MYBL2 DUSP4 DIAPH3 ASS1 TMEM204 GGH GZMA F2R C1orf162 RFC4 H1-2 EPCAM PECAM1 KCNN4 GBP4 XBP1 MX2 H3C8 KPNA2 FAM111B CD27 NNMT CENPF SLPI CITED4 CCL5 GBP5 PRDM1 GRN TUBB HP TNFSF9 LY96 IGFBP7 COTL1 SPP1 LTA TRAF1 KIF20B DNAJB1 SOCS3 CENPE ASPM RACGAP1 H1-5 ICAM2 PIM2 IL1R2 ARL4C ARHGAP11A GNLY CORO1A CAPG CLIC3 CD247 CDC25B CD5 CDCA5 IER2 GEM PRAME TUBA4A PLEKHO1 KRT18 ELF3 PLAAT3 CKAP2L MX1 TUBA1C MAL CDC20 PHLDA1 LAPTM4B CCL4 CEP55 TNF CLDN4 CD52 SCX CD74 H2BC15 MSLN CTSH C3AR1 IL2RA ITM2A FYB1 ARHGDIB HAVCR2 TUBA1A GZMB ITGAX HLA-DRB5 PLPP1 CD47 APOE ITGA2B CD3E TPX2 PLEK GTSE1 CTLA4 SERPING1 TMIGD2 ICOS MCM7 CCL8 KIF11 HLA-DRB1 LAMC1 CTSB TUBA1B UCP2 CCR7 NKG7 CKS2 PCLAF LMCD1 TRABD2A PMP22 IRF1 GMNN TFRC CD82 RAD21 H1-4 CR2 CLEC2B SYTL2 GRB7 H3C3 TNFRSF4 FOXM1 DUSP11 IFI27 RGS11 PVALB ITGA6 ASF1B CD8B FGFBP2 H4C3 IFNG CITED2 PDCD1 GNG4 LHFPL6 CLEC7A FASLG LGR5 NCAM1 NR4A2 TSC22D3 DYNC2I2 APOC1 CXADR FTL CD38 CSF1 RGS21 FCER1G KIF2C RNF130 CD69 SPINT2 CD177 BCL3 SPRY1 BTG2 RRM1 ORC6 ANXA1 CD96 IL2RB NCAPH IL1RN S100A1 UPP1 CD300A SOX17 TTK TMEM106C GZMH ACP5 DEPP1 E2F7 BIRC5 H3C7 FABP5 CCNF TIGIT C1QA NCOR2 XCL1 C21orf58 CD55 AURKB OCIAD2 RGS1 RRM2 LAIR2 KIF23 HLA-DQB1 UBE2C CYTIP GLRX PNOC SDC4 ADAM8 CDA CDKN2D JUN FCGRT FGR ARL6IP1 SCT SLA ADGRG1 RAC2 GADD45A PLAAT4 IL18 HMMR CENPU HLA-DQA1 SH2D2A HMGB2 KRT86 SGK1 MT2A RGL4 KNL1 RGS16 PPIC MGAT4A TXNIP SELPLG IFIT2 EPSTI1 AREG CD48 KLRB1 MARCKS EZH2 DNALI1 ITM2C STAT1 ALOX5AP GADD45B AIF1 CDK1 UBE2S GIMAP7 ACTG2 ZWINT ECT2 CD4 ABLIM1 NGFR CD24 MAF
Column: 41416_2024_2894_MOESM12_ESM.xlsx-S5A_T_cells_7clusters-DEGs-Unnamed_0

Genes (561): ITM2C ADGRG1 FOXM1 AURKA AP1M2 PMP22 SERPINA1 NCOR2 SPINT2 UBE2C LAMA5 KIF23 TK1 MYC RNASET2 CEP55 SOCS3 MXD3 GNG4 IFIH1 H2BC18 FEN1 TNFRSF1B CD70 NPW ZFP36 RASD1 GBP5 CSF1 SAMHD1 ECT2 KNL1 EPCAM EMP3 CLEC2B ORC6 S100A1 BTG2 IL18 PRSS23 NUF2 RGS1 HLA-DPB1 RAD51AP1 NCAPD2 APOE TNF GZMA SCX CD4 FASLG KIF15 HLA-DRA DUSP5 NDC80 SAT1 NR4A1 TNFSF14 LDB2 TUBA1C AQP3 AEBP1 CTSZ GPR25 GADD45A HP GMNN TNFRSF9 MT1E CXADR MND1 SELENOP MCM3 MAFB SPON1 MX2 CD8B CRIM1 DDIT4 H2BC11 KRT8 BMP7 SPARC SLPI LCK KCNN4 TSC22D3 SGK1 CKS1B IL1RN ZWINT H2BC9 FBXO5 ACP5 KIF14 ASF1B MKI67 FOS CD53 KIFC1 S100A4 CCL4L2 SIT1 MAF DPP4 TIGIT NKG7 ITGAX H1-4 CCL5 C1orf162 UPP1 H3C3 IFNG NMB FERMT3 H2AC4 CD37 H2AC11 FABP5 RACGAP1 GTSE1 CD200 FXYD5 CDT1 KRT81 LTB ASS1 CD96 KLRD1 E2F7 PLEK TUBA1B CLIC3 SPC25 MCM7 TNFRSF4 WFDC2 LGALS1 HELLS TNFRSF18 RGS2 ITGA4 OASL TMEM204 GAS6 CKS2 CDKN2C CD3D H3C8 CD7 TUBB ATAD2 ISG20 GADD45B APOA1 SERPING1 IL32 TACC3 CDKN3 CDCA3 CCL8 CDCA5 NFKBIZ DUSP4 PSRC1 CDKN2A IRF1 IFI27 SGO1 GEM PRC1 EPSTI1 PTTG1 TYROBP SPI1 NCAPH S100A10 ABI3 ELF3 PPIC APOC1 LMCD1 CD44 E2F1 NCAM1 PDCD1 ALOX5AP CCL2 SLA ZEB2 FOLR1 CENPU LMNB1 HLA-DMA ITM2A TGFBI FBP1 EZH2 HLA-DRB1 BCAM ASPM LBH CKLF ICOS SCT AREG CDA CD5 GRN CD14 ALDOA SPOCK2 CITED2 HLA-DQA1 CTSB NNMT SH2D1B SMC4 CLEC7A IER2 IGFBP7 KLRB1 JAML B2M DLGAP5 TMIGD2 CENPM ANKRD22 GPR183 TIMP1 LAPTM5 CENPF TUBB4B PMAIP1 CLDN3 PLPP1 LAIR1 GBP4 ABLIM1 CD247 HMGB3 TXNIP LAPTM4B DYNC2I2 KLF2 TROAP GZMB PCLAF ITGA1 DNALI1 HCST CRTAM TNFSF4 TESC KRT18 CENPK CCNB2 COL6A1 GIMAP4 IFI6 SNCG CD38 ICAM2 MDK CENPA JCHAIN RGL4 CD82 TNFAIP3 CXCL10 GNLY UHRF1 FGR HSPA1A ID2 ZBED2 CAPG MYBL2 RRM2 ACTG2 NUSAP1 LAT2 CTSW SPRY1 ADAM8 CD55 NCR3 TYMS CDC25B NR5A2 PI3 NCAPG ARHGDIB NEDD9 BIRC5 H2AX CDKN1A FGFBP2 CXCR3 CEBPD GZMH CST3 CDCA2 KIF20B PLAAT3 MAD2L1 CD8A KPNA2 GZMK RRM1 BGLAP CKAP2L PCNA CCNF JUN LSP1 C21orf58 FAM111B GIMAP7 CTSD IL2RA PTP4A3 MZB1 CDCA8 FKBP11 DEPP1 PHF19 KIF20A PNP DUSP1 TYMP KRT86 ZNF683 FYB1 RAD54L GLRX RGCC PIM2 LILRB4 CDKN2D DNAJB1 H2AC16 CYTIP SOX4 XBP1 CCNA2 H3C7 CCR7 ANLN HLA-DRB5 CITED4 KIF22 BCL2A1 SYTL2 PKMYT1 HLA-DPA1 CXCR6 LCP2 H1-3 GGH C3AR1 HMMR CENPE MMP11 LGR5 CDC6 CXCR4 PLK1 CORO1A S1PR1 CLDN4 IL7R OCIAD2 AIF1 H2AZ1 SDC4 PVALB SPINT1 KIF11 S100A8 NR4A2 PLAAT4 RNASEH2A LTA VIM KIF2C LHFPL6 MAL MS4A6A TRABD2A GPR65 ARL6IP1 AOAH SPTBN1 HOPX SPC24 BCL3 H3C2 TOP2A IL4I1 RFC4 CENPW OSM IFIT2 CD3G VEGFA RAC2 SELPLG SLAMF7 TUBA1A RNF130 SPP1 CST7 DIAPH3 LAG3 SPAG5 IFIT3 CCL3L1 FOSB F2R CDK1 LAMC1 H2AC8 GADD45G SGO2 PDLIM1 TPX2 RHOB CD3E CTSC IL2RB VCAM1 EGR1 INCENP CD69 SOX17 RPL39L CENPN CCL4 CTXN1 CDC20 MATK KIF4A CD47 SLC2A3 CD300A TMEM106C PLEKHO1 PNOC LYPD1 CPM EGR2 HLA-DQB1 XCL1 MARCKS CYBB GZMM PRAME EVL H3C10 BATF PHLDA2 LAIR2 HEG1 PLIN2 PRDM1 H2BC15 GPSM3 JPT1 COTL1 AURKB HMGN2 EZR TRAF1 HMGB2 NCF4 TUBA4A CCL3 LY96 EBI3 UBE2S RAB11FIP1 XCL2 CD74 ANP32E C12orf75 SH2D2A MX1 FCGRT ITGA6 DUSP2 H1-2 TNFSF13B CD177 SPARCL1 CCDC34 IFITM1 PRF1 ISG15 UBE2T CTLA4 NRGN CD27 FCGR3A IGFBP2 NFKBIA STAT1 ARHGAP11A CTSH FOXP3 TTK PLAC8 IFIT1 CD52 FCER1G CCNB1 CD24 CLSPN KIF18B PECAM1 TSHZ2 PBK H4C3 CKAP2 MCM4 SELL PHLDA1 HAVCR2 CD48 BIRC3 MSLN RAD21 TNFRSF13B WARS1 GRB7 STMN1 CD9 H1-5 IL1R1 C1QA MCM6 SLC16A3 SDF2L1 GINS2 CCR1 ID3 SOCS1 MGAT4A RGS16 ANXA1 TNFSF9 UCP2 FTL MT2A CD28 IL1R2 SRGN CD2 ARL4C OAS1
Column: 41416_2024_2894_MOESM12_ESM.xlsx-S5A_T_cells_7clusters-DEGs-gene

Genes (895): SLC7A7 KIF23 EPB41L3 NR2F2 HMOX1 FSCN1 ADAMDEC1 TROAP C1QB CTXN1 DYNC2I2 CYP27B1 PLXDC2 MMP11 CKAP4 IER2 CD209 COL15A1 RAD51AP1 GPM6B MEST HS3ST1 PLPP3 TMEM176A AIF1L RGS2 NBL1 ORC6 NUPR1 PDGFRB HMGB2 FABP5 DNAAF1 C1QC MDK CENPA CD14 ASPM PLK1 KRT18 CXCL16 THBD PCLAF H1-5 GUCY1B1 RAB42 IGSF6 RAD21 CCND1 GPR34 IL4I1 TNFSF13B KLF10 MT1F DUSP1 SLC16A3 COL6A3 SPHK1 PCSK5 CFB OTUD1 BIRC5 TRAF1 PRSS23 SYTL2 SLPI PPIC GINS2 MS4A4A CDCA3 NFKBIA NCF1 SOCS1 EZR CSF1R PHGDH ITGA1 CDT1 ALOX5 APOE APBB1IP LSR NID1 MS4A7 NCAPD2 KLK10 MCM4 CERCAM NR4A1 APCDD1 ISG20 PLAC8 JUN CKAP2L CFH HJURP CCL3 CXCL14 EGFL6 RFC4 WFDC2 LIMD2 LILRA5 IFIT2 ITM2A HLA-DPB1 TNFSF10 TACSTD2 LAMA5 CXCR3 TGFB1I1 SIGLEC10 CD48 S100A11 CCDC34 NDC80 PCNA GPX3 PRKG1 COL3A1 NOTCH3 GJB2 RIGI CTSD H1-0 OAS1 RSAD2 NCAPG HLA-DQA2 SVIL TLR2 CXCL12 S100A13 FCER1G PCOLCE TCF4 CXCL11 GAL3ST4 IGFBP2 COL14A1 RNASET2 ARL4C CD1C CCDC80 FOXM1 UHRF1 H2BC18 ENPP2 SGO2 CD7 LMO2 CTSC RNASE6 NRGN CPXM1 LAMA4 PRC1 LMNB1 ACP5 CXCL8 GPR25 PDPN LRP11 CDC25B NHERF2 CKLF COL5A2 HCST HMMR MNDA LAMB3 LST1 MPEG1 SELENOM SLAMF8 COL12A1 NFKBIZ MXRA5 CENPM LRP1 ADAM12 RNASEH2A OLFM2 SERPING1 TYROBP ITGA5 IGFBP5 CCL3L1 FOSB NEURL1B CCL11 COXFA4L3 DEPDC1 PHF19 ENC1 MAFB ITGAX AURKB CD3D ITPKC KRT81 PMP22 TNF MME PNP RPL39L S100A14 ITM2C CD69 TYMP TXNDC5 ANLN TMEM106C GPNMB SLC2A3 CD2 H3C2 FHL2 TIMP1 ESCO2 LAMP3 KCNN4 EMP3 CTSH PSRC1 TUBB1 KLK5 KIF14 TNFRSF9 IFIT1 HLA-DRA PLOD2 MYLK TIMP3 SACK1D CAVIN1 PLXND1 MT1E ITGB2 CD79A SPAG5 GAPT KIF20A PLAT CENPK H1-3 CCDC102B LOX PLA2G7 TSC22D1 CCNB2 RNASE1 H2AX PDE4B SDC1 BCAT1 ICAM1 GLIPR1 NKG7 MSC BEX3 CST7 SGK1 MMP9 IFIT3 CCL2 TK1 CXCL3 AQP3 TWIST1 GATM CDCA5 KIFC1 VAMP5 IL32 IFI44L USP13 NTM TUBA1C C3AR1 SELENOP RARRES1 MUC1 FXYD5 ZFP36 DLGAP5 ZNF385A DIAPH3 COX7A1 S100A12 CXCL10 TOP2A MS4A6A CLU MT1G CEP55 KIF20B EBI3 PLTP TUBA4A COL5A1 PPP1R15A SPON2 SIGLEC11 AIF1 MCM6 ETS1 H2AC11 LTBP1 TREM1 RNASE2 DERL3 PDLIM1 C1S LILRB2 HPGDS BUB1 HLA-DRB5 SAMHD1 GRN NRP1 PIM2 FCGRT S100A9 FCER1A ITGA11 GBP4 ATAD2 CREB3L1 ZEB1 COL6A1 MXD3 AOAH C1QA EMILIN1 ARHGEF39 KYNU OLFML3 H1-4 CAPG STMN1 ADIRF FCGR1A CD84 TMEM176B CRIP2 HCK VCAN KLF2 LAPTM4B CPE CD38 SLIT3 INHBA APOC1 CCN1 PPP1R14A KLF4 HERPUD1 TUBB OCIAD2 ADAMTS2 SOD2 GMNN CORO1A TACC3 MARCO GDF15 PBK CCL8 IFI27 F2R FGR TGM2 CLSPN MAD2L1 CSF1 HLA-DQB1 IFI6 SLCO2B1 SGO1 SERPINE1 SNX10 TPM2 MUC12 PTAFR ACTA2 LHFPL2 UPP1 CTSB CD68 AEBP1 FEN1 KIF18B MSR1 S100A8 TNFRSF21 IDO1 TNFRSF4 HTRA1 MSLN SPTBN1 FBP1 ADM NR4A3 STAT1 MKI67 CTSK PKIB FNDC1 HLA-DQA1 HTRA3 ANP32E SQLE S100A10 CTSS EREG TYMS SNAI2 HMGB3 EIF4EBP1 PLAU LHFPL6 NCAPH GTSE1 CALHM6 MT1X CLEC10A COTL1 PRDM1 KIF2C SLC39A8 TNFAIP3 MMP2 IL10 RRM1 MGAT4A NCF2 CLEC4E GPR183 CDKN2C ZNF331 PDLIM3 THBS2 KLK7 PSAP ISG15 KNL1 BASP1 ID1 LGALS2 RETN PLXDC1 RAC2 XBP1 PI3 S100A6 CDKN2A HMCN1 ATF3 RHOBTB3 ZEB2 MX1 CENPN IGFBP6 ANPEP IER3 NRP2 EZH2 MEF2C ANXA1 CKS2 SPP1 ADAMTS12 HCAR2 SNAI1 H2BC12 STAB1 C1orf54 RARRES2 CDCA7 CKAP2 CDKN2D E2F1 MRC1 DUSP6 HLA-DQB2 H2AC16 COL5A3 BCL2A1 DEFB1 NID2 IL2RA BGN SOX17 F13A1 H4C3 PLPP1 IL1RN HELLS RHOB FCGBP MFAP2 HMGA1 ECT2 CSRP2 SPINT2 HMGN2 POSTN SMC4 EMP1 IFIH1 PHLDA2 LGALS12 VMO1 VSIG4 FBN1 KNSTRN LILRB1 MFAP4 CD163 FBXO5 COL18A1 NNMT AQP9 MAF ADAP2 HSPA5 GGTA1 SNCG KRT19 CENPE H2AC25 ST14 NEK2 ABI3 PDLIM4 GAS6 TAGLN TMEM158 KRTCAP3 FBLN2 DUSP4 CCNF FPR1 ADGRE2 HEG1 CD72 CENPW MFGE8 NREP FMNL2 DUSP21 LAMP5 NPL H1-1 EGR1 LGALS1 TPM1 FMOD RGCC PTPRC COPZ2 CD53 MX2 PMEPA1 ECM1 NT5E CLDN3 LCP1 MNS1 MT1M SERPINA11 SOD3 SERPINH1 RNF130 IGFBP4 UCP2 SELENBP1 CX3CR1 CD83 COL6A2 FOLR3 CD248 SPI1 HES4 S100A16 IGF1 LBH FOLR1 CCNA2 H2BC9 MCEMP1 EDNRA CENPU DNALI1 LAMB1 HSPA1B MT2A HLA-DRB1 CTHRC1 IL7R COL1A1 C12orf75 COL1A2 TDO2 MAP1B H3C3 SDS CAV1 UCHL1 CD27 OASL SDF2L1 C3 ASS1 PIMREG SPARCL1 MPP1 THY1 AURKA MND1 HCAR3 CDC45 HSPA2 PTTG1 BAG3 GGH CCL4L2 PKMYT1 TNFRSF12A POU2AF1 CST6 STXBP6 SPC24 GADD45B TUBB4B P4HA2 FOLR2 MCM2 FBLN5 FCN1 DCN COLEC12 CDC6 S100A1 PILRA COL10A1 EGLN3 CCN2 H3C8 VCAM1 CDKN3 ARHGAP29 SOX4 CTSL TRIB1 CLEC5A COL8A1 C1R INCENP ATF5 VASN RCN3 CD55 LYZ FBLN1 TRIP13 VEGFA LTB NCKAP1L JAML C11orf96 TPX2 CENPF CYBB MMP14 OLFML2B TUBA1A COL4A2 PLEK2 CD93 FGL2 TBXAS1 FCGR2C PXDN SH2D2A TREM2 ZWINT KRT8 SERPINA1 TMEM98 CD82 CD44 MYL9 POC1A ACHE ANXA11 ALOX5AP CD4 TSC22D3 CNN3 RACGAP1 UBE2C CEBPD GIMAP7 ENG PMAIP1 KIF4A KIF22 RASSF4 MMP21 MYC SLC11A1 NDRG2 NUF2 HLA-DPA1 KCNMB1 PDGFRA EFEMP2 GLT8D2 CPVL SLAMF7 SPC25 MARCKS VIM TIFAB MYO1B FN1 JCAD FCGR2A CDCA2 S100B A2M BUB1B GLI3 TNNT1 GGT5 GYPC LAIR1 SEMA3C C1orf162 SRPX SRGN BACE2 CA2 GNG11 SMIM22 PYCARD TNFAIP6 FAM20A COL4A1 LTBP2 H2AZ1 APOBEC3A GADD45A SERPINF1 HK2 UACA DUSP5 FAM111B CD9 CDH11 COL16A1 MCM3 CSF2RA SIGLEC1 CD1E GADD45G JPT1 NR1H3 KIF15 WARS1 KPNA2 GPSM2 CDC25C PLAUR RRM2 DAB2 CST3 UBE2S CCNE1 BCL3 GUCY1A1 LY96 B2M FKBP11 ADAM8 H2AC6 H2BC11 ANTXR1 EHD2 GIMAP4 ASF1B GBP1 SPARC KCNMA1 ABCA1 SPRY1 HSPG2 G0S2 SULF1 C21orf58 DPYSL3 LSP1 LAMC1 CD52 CYP1B1 ITGA4 FRZB CHN1 KIF11 TUBA1B PALLD FKBP10 GLUL PLD4 LOXL2 CD47 PTN CDCA8 PRRX1 HLA-DMB EVL CDKN1A HLA-DOA S100A4 ARHGDIB CCNB1 TMSB15A LILRB4 UBE2T IGFBP7 FOS FAP LIPA FSTL1 BCAM KLK6 GPR65 CCL7 BTG2 MGP TIMP2 PRKCI HLA-B GJA1 NUSAP1 MZB1 APOA1 OLR1 HLA-DMA CCL4 IL18 TXNIP MXRA8 SLC31A2 CALD1 MMP1 IL1B FAT1 CDC20 NFIB THBS1 KLK8 CD24 DUSP2 CKS1B CTSZ LGMN CD74 SPON1 ARHGAP18 MCM7 P2RY13 CSF3R DLC1 RGS16 LTC4S FTL CD300E CDK1 CCL5 ARHGAP11A ISLR MGLL EYA2 IFITM1 CRABP2 MYBL2 LOXL1 GPR84 C5AR1 H1-2 SPOCK2
Column: 41416_2024_2894_MOESM12_ESM.xlsx-S5BMyeloids_7clusters-DEGs-Unnamed_0

Paper: PMC11723995 (part 2 of 3)
